Paper: PMC5648114
Source: Rummagene, which extracts columns of genes from supplementary tables. Genes are given as human symbols even where the study used another organism, and not in the table's order.

Column: pntd.0005879.s001.xlsx-denhuman-Human_Protein; pntd.0005879.s003.xlsx-Degree_distribution-Human_Protein
Caption: paper name, author name, and PMID. The dengue–human and dengue–mosquito PPI are given in **S1 File**  Excel file containing dengue virus–human PPI with the sources used to build this database.Abbreviation: PPI, protein–protein interactions.(XLSX)  Click here for additional data file
Genes (321): ACTA2, ACTB, ACTG1, ACTG2, ACY1, AGGF1, AKAP1, AKAP8L, AKAP9, AKR7A3, ALDH3A2, ALDOB, AMBP, AMER1, ANKRD12, ANKRD50, ANP32B, AP3B1, APAF1, APBB1IP, APOA1, APOA2, APOB, APOE, ARHGAP25, ARHGEF11, ARID2, ATN1, AXIN1, AZI2, BAAT, BCL2, BCL2L1, BCL2L14, BICD1, BIRC2, BMAL1, BMS1, BOD1L1, C4A, C4B, CALCOCO2, CALR, CAMK2B, CAMTA2, CANX, CASP8, CAT, CCDC14, CCDC66, CCDC88C, CCNL2, CD14, CD209, CD3E, CD3G, CDH11, CEP135, CEP250, CEP63, CFAP157, CGNL1, CHD3, CIBAR2, CLIC2, CLIP1, CLU, CNOT1, COBLL1, COL12A1, COPS2, CORO1A, CTNNB1, CUL7, CYTIP, DAXX, DCTN1, DCTN2, DCUN1D4, DDX24, DDX3X, DDX5, DENND1C, DERL2, DNAAF4, DNAJC14, DNM2, DNTTIP2, DST, DVL2, EAF1, EAF2, EBNA1BP2, ECI2, EEF1B2, EID1, EIF4G2, EIF5A, EMILIN1, ENO1, ENOX2, ERC1, F8, FAM184A, FASN, FGA, FGB, FHL2, FMR1, FN1, FUNDC1, FUNDC2, FYB1, GBF1, GC, GGA1, GOLGA2, GOLGB1, GOPC, GPATCH2L, GRN, GTPBP4, H2BC21, HAUS4, HBA1, HBB, HECW1, HLA-B, HMGXB3, HNRNPC, HNRNPF, HNRNPH3, HNRNPK, HOOK1, HPX, HSP90AA1, HSP90AB1, HSPA4, HSPA5, IFNAR1, IFNAR2, IFNB1, IFNGR1, IFNGR2, IL10, ILF3, IMPDH2, IPO13, ITIH3, JAG1, JAK1, JAK2, KAT5, KIF1B, KIF3B, KNG1, KPNA1, KPNA3, KPNB1, KRT19, KRT8, KTN1, LAMB1, LAMB2, LRRC45, LRRFIP1, LTBP3, LUC7L3, MACO1, MATR3, MBP, MDFI, MECOM, MED4, MFAP3L, MISP, MLPH, MPRIP, MRPL20, MTF1, MYCBP2, MYH14, MYH9, NAP1L1, NECAB2, NF1, NFKBIA, NID1, NIPSNAP1, NKAPL, NME3, NOC2L, NRBP1, NRGN, NUCLEOLIN, NUMA1, NUP50, OPTN, OS9, OXSR1, PABPC1, PAIP1, PCM1, PCNT, PCP4L1, PDCD6IP, PDE4DIP, PEBP1, PGK1, PHAX, PHC2, PHLDB3, PIAS1, PIAS3, PIK3CB, PLG, PLIN3, PLS3, PPIA, PPP1R3E, PPRC1, PRDX6, PRKG1, PRKRA, PRMT5, PSMC1, PSMD1, PSMD13, PSME3IP1, PTBP1, RAD51, RAI14, RASSF7, RILPL2, RLIM, RNASET2, RNF125, RPL12, RPL24, RPL5, RPL6, RPS20, RPS27, RPS7, RPSA, RRP12, RUFY3, S100A9, SCLT1, SCMH1, SCRIB, SDCCAG8, SEC31A, SERPIND1, SIAH2, SLC24A2, SMARCB1, SMU1, SNRPA, SOCS1, SPDL1, SPG7, SPTAN1, SPTBN2, SRFBP1, SRSF11, SSB, STAT1, STAT2, STAT3, SYBU, SYNE1, SYNE2, TAB2, TAF15, TAX1BP1, TCF7L2, TJP1, TK1, TMEFF2, TMEM167B, TMF1, TMOD1, TNFRSF10B, TNIP1, TOB1, TOM1L1, TOX4, TP53BP2, TRAF4, TRAFD1, TRIM2, TRIM21, TRIM62, TRIP11, TSG101, TSLIG1, TSPAN3, TTC1, TUBA1A, TXNDC9, TYK2, UACA, UBE2I, UBR4, UBXN2A, VIM, VPS11, VPS37A, WWC1, WWP1, XPA, XPO1, ZAP70, ZBTB17, ZCCHC17, ZNF135, ZNF365, ZNF394, ZNF410, ZNF688
